Paper: PMC4496686
Gene lists read by software from the paper's tables and supplementary files (Rummagene). Names were converted to human gene symbols, whatever the organism studied; row order is not kept.

Column: biomolecules-05-00590.nxml--Ubiquitylating_Enzyme
Caption: in which the ubiquitin ligase complexes responsible for signaling proteasomal degradation have been identified (**Table 1**)  Helicase or helicase-like proteins modified by ubiquitylating ligasesBLMFANCMFBH1HLTFCSB
Genes (5): BRCA1, CHFR, CUL3, IL17RB, KITLG
